Paper: PMC10701469
Source: Rummagene, which extracts columns of genes from supplementary tables. Genes are given as human symbols even where the study used another organism, and not in the table's order.

Column: mmr-29-01-13129.nxml--Gene
Caption: levels were assessed using the 2−ΔΔCq method (27). Specific primer pairs are listed in **Table I**  Sequences of primers used for reverse transcription-quantitative PCRMCPIP1CD16CD32iNOSIL-4IL-10Arg-1CD206GAPDH
Genes (5): GAPDH ZC3H12A IL4 IL10 MRC1
